Paper: PMC8832759
Source: Rummagene, which extracts columns of genes from supplementary tables. Genes are given as human symbols even where the study used another organism, and not in the table's order.

Column: 12935_2022_2493_MOESM5_ESM.xlsx-Sheet1-Unnamed_1
Caption: potential target genes, including 143 positively correlated and 47 negatively correlated genes (Additional file **5**)  Additional file 5: Table S3. The target genes of these lncRNAs in our IRLPs signature
Genes (190): DUSP3, LIMS2, MYL9, PARVA, PCLAF, ARHGEF25, SVIL, CDC25C, HJURP, RBPMS, CDC20, GTSE1, HSPB6, UBE2T, TGFB1I1, PKD2, DSTN, NRP2, TROAP, CPXM2, CRYAB, ZEB1, ACTA2, CDC42EP3, CPED1, NCS1, PGM5, CAP2, EML1, KDF1, SMTN, CALD1, NEXN, PLEKHO1, JAM2, SLC25A10, KIF18B, CNTNAP1, PLN, CLIC4, INAFM2, DAAM2, DMPK, CSRP1, PTTG1, LAYN, RERG, NCAPG, DACT3, KIF2C, DNAJB5, CDC45, ITGA7, FYCO1, C2orf68, SPAG5, ALDH1B1, SPARCL1, MYH11, TAGLN, MCAM, JAM3, PBX3, PPP1R12A, CDK1, CLMP, SYNPO2, MAP1A, KIF11, MELK, ACTN1, CDCA5, NIBAN1, TPX2, PDLIM3, FOXF1, ITGA1, MAP1B, PPP1R14A, FBXO32, TLN1, ASF1B, AOC3, RGMA, TMEM47, MXRA7, MAP3K20, NUSAP1, AURKA, TPM1, WARS1, PRKG1, SYNM, MYLK, KCNMB1, MEIS1, FILIP1L, CNN1, EXO1, DES, PALLD, PIP5K1C, TSHZ3, E2F8, INPP5A, SORBS1, LPP, ITGA9, PKD1, PPP1R12C, KCTD10, ITPKB, ATP2B4, TPM2, ZNF25, MRGPRF, CKAP2L, SPINT1, FOXN3, ACTG2, DDR2, CCDC69, ESPL1, CCN2, STXBP2, RBPMS2, RGMB, HSPB8, UBE2C, FLNA, KANK2, RRM2, PLK1, CDCA8, SSC5D, CCNB1, ZWINT, TMEM245, CAVIN1, PDLIM7, CAV1, IDO1, SLMAP, COX7A1, RBFOX2, HSPB7, VCL, BUB1B, GYG1, DPYSL3, AKT3, KIF4A, TNC, ILK, ZCCHC24, DLGAP5, TPM3, FAXDC2, DIXDC1, NCAPH, PRUNE2, FLNC, ITGAE, CSPG4, CBX7, PPP1R12B, SPC25, CACNA1H, MSRB3, TUBA1A, TRAF4, FERMT2, CLIP3, RAB23, GZMB, NACC2, BUB1, BIRC5, SAMD4A, CFL2, RHOJ, LMOD1, CLEC3B, CENPA, FHL1, TNS1, IRAG1, CCNA2, KIFC1, CMC2
